Paper: PMC5299032
Source: Rummagene, which extracts columns of genes from supplementary tables. Genes are given as human symbols even where the study used another organism, and not in the table's order.

Column: fimmu-08-00106.nxml--Unnamed_0
Caption: Phosphorylation of Histone H**2**  Cytokine excretion levels for 23 meditators from 51 acute myeloid leukemia (AML) blast supernatants (AML cells alone), AML blasts in coculture with mesenchymal stem cells (MSCs) (cocultures of AML cells and MSC24539) and only MSCs (MSC24539)MediatorCXCL5CXCL8GM-CSFIL-1RACCL5CXCL1MMP-1CCL3CCL4TNFαbFGFCCL2MMP-2CXCL10IL-6CXCL11IL-1βIL-10IL-33G-CSFHGFVEGFTie-2
Genes (14): CCL2, CCL3, CCL4, CCL5, CXCL1, CXCL10, CXCL11, CXCL5, CXCL8, HGF, IL10, IL6, MMP2, VEGFA
